Paper: PMC7354599
Source: Rummagene, which extracts columns of genes from supplementary tables. Genes are given as human symbols even where the study used another organism, and not in the table's order.

Column: viruses-12-00654.nxml--Gene
Caption: a CFX96 real-time PCR system (Bio-Rad, Hercules, CA, USA). Primer sequences are listed in **Table 1**  PCR PrimersCDK8CDK19CyclinCDENVHK2LC3ENO1PFKLPKM2GAPDHSDHA
Genes (9): MAP1LC3A, ENO1, GAPDH, PKM, CDK8, CDK19, SDHA, HK2, PFKL
